Source: Rummagene, which extracts columns of genes from supplementary tables. Genes are given as human symbols even where the study used another organism, and not in the table's order.

Genes (7): TGFBR3, CYRIB, ITGB5, CEP55, CCND3, JUN, FEM1A
Column: v1.xml-Table_2-Gene

Paper: PMC6359979
